Paper: PMC3983682 (part 2 of 2)
Source: Rummagene, which extracts columns of genes from supplementary tables. Genes are given as human symbols even where the study used another organism, and not in the table's order.

Column: embj0033-0648-sd9.xlsx-Human_orthologs_and_ICPs-Chicken_Gene_name
Genes (1564): STT3B KPNA4 RAD54L2 SLC25A6 STEEP1 WDHD1 TADA3 DNTTIP2 TNPO1 SMC1B CTDP1 BZW1 BCAS2 NLE1 UBP1 TERF1 TMX3 SMARCA5 PSPH LMNB2 HDHD3 ILF2 PPIL4 HIP1R CLINT1 TAF15 FAF2 PRKCB PRP4K BROX UBE2I DHX35 RAD50 GCLM VPS53 TIGAR RMND5A MPHOSPH10 USP3 RPP38 COIL SNX9 PPM1B NCOA5 VBP1 HPF1 INPP5B IKBKB CYFIP2 HTT DHX15 HEATR5B PREP CNOT9 NFKB1 THOC7 MAPK14 PSMC5 PABPC4 INPP5D WDR47 EPS15 OSTF1 AATF FANCA LRPPRC MTMR1 NDE1 EEF2 NOC2L FANCB PCNA RANBP9 XPO6 PPIH GTF2H1 ZNF384 NAP1L4 SNAP29 SOD1 PSME3IP1 SUGT1 DHX37 RPP14 PAAF1 PGRMC2 RPS12 PPIL2 PHF6 MKLN1 LARS1 CPSF7 CUL2 SEPHS1 FOXK1 PFKL RBMX2 IMPA1 DSN1 AP3B1 CKAP2 NUP88 MORC2 SKIC2 MYC ARMH3 CLASP1 WRN PPIB TLK2 PPIE RIOK2 HMMR NUP85 RPF2 FARSB NANS ACO2 RPS15A THADA RBL1 EIF3B EIF5B GLYR1 RAB1A SENP1 CTCF PRPF4 MCM2 AKT3 PRKCD ORC5 NSD2 PLAA CCAR1 PGD STAT1 ATP2A2 PHPT1 UHRF1 NOP58 GRK2 SNRPA1 VEZF1 SNRNP27 PTGR3 BANF1 GPS1 NUP93 RCOR1 EXOSC9 DDX52 AK1 DOP1B RANBP1 IPO8 SPTY2D1 ZZEF1 RPRD1B PRKAR2A SRSF5 UPF2 PFDN1 CWF19L1 STAG2 GFPT1 HMGB2 RPP30 GPI C2CD2L MITD1 PAK1IP1 SCD GNL3 MIOS CYLD RRP7A WDR77 AKAP8L SPG21 MED17 HK1 TP73 ACSS2 ANKMY2 ANKFY1 PSMB3 HDAC2 RBM17 CHD1L ING5 TEX30 XRN1 RAP1A CIRBP CHTF18 ANKRD17 DDX41 EMSY GPALPP1 CYB5A HADHB SLC7A5 TPT1 DHX36 RFC2 PPP2R2A LIG1 PRC1 MAPK1 PPA2 RPE POLE THOC3 CCNH LONP2 SMC4 GGA2 CYP51A1 HSPH1 POLR3F NCAPD2 TBC1D15 STRN ZNF639 CBL MDN1 BLMH DYNLL2 TM9SF3 VPS29 DDOST SRP54 OSBP2 PMS1 DLAT SPC25 WASHC4 HECTD1 NAA50 OPA1 VPS33B DRG2 LARP1 CTBP1 TCEA1 RAD54L RPLP1 ACTR5 DNAJC2 REPS1 MORC3 POLE2 XPNPEP1 MAD1L1 USP34 CWC27 NUP50 FNBP4 ALYREF XRCC5 TLK1 PLK1 CWF19L2 KPNA2 TARS1 CREB1 AIMP1 PDCD6 POLR2C MTA3 TSLIG3A SFPQ MIB2 POLDIP3 HSD17B4 EXOSC7 CCNB2 STK4 NHERF1 AHCTF1 DPP9 INTS15 USP28 HMG20A CDC27 RPS8 CRYZ SASS6 TLN1 PI4KA AGFG1 KIF11 KIF23 CAB39 CENPE TCP1 TRIP13 ARF1 HPRT1 PHF20L1 ETF1 COG1 RPL6 EPRS1 POLD3 POLR1E TOMM70 NPM3 EIF4G1 AKAP8 EBNA1BP2 FN1 EIF4H ATP6V0D1 GSR NSMAF CHD5 ROCK1 GTF3A SBDS STAMBPL1 RNMT UROD RBM15B TXNL4A WTAP COG6 SNRNP40 RRM2 RPL7 FLII ARL1 TMEM209 PPM1A NARS1 DUT LIN54 TKT XPO5 MIF DDX27 HAT1 SRFBP1 WDR43 RBM39 CDK10 TXNRD3 RPA3 VIPAS39 UTP3 URB1 KDM1A POR ARIH2 TDP1 NACC2 MELK KNSTRN CORO1C INTS7 LMNA GBE1 STRBP NOP2 FKBP3 MRPS5 G3BP1 KPNA3 SRSF4 TSR1 ZNHIT6 HNRNPK MAP2K4 ACBD3 VPS4B COPG1 PSMC3 RPN2 CCT8 YARS1 SCIN ARHGAP17 PRPF18 RSU1 TDP2 SCAF8 ZNF207 PAK2 EIF2B4 SAMHD1 FANCD2 EDF1 CASP8 HDAC1 LIN9 DHCR24 RSL24D1 RPS6KB1 AHSA1 LRBA INTS1 MPHOSPH6 VPS16 RAB3GAP1 PAXBP1 PPP2CA POLR1F ZNF830 SIRT6 CAPZA2 NSF ALDH18A1 EIF3A COPS3 VPS26A RPL30 LSM14A RPL7L1 PSME4 TP53BP1 CYRIB SEC24C RPL24 TRA2A SEH1L WDR4 INTS2 CNDP2 SNRPD3 TMA16 PSMC6 FEN1 FAM120A PRDX6 GAPVD1 NIFK LMNB1 RAN BRWD1 RABL3 CDC23 GLO1 RIF1 TFRC WDR26 PICALM MED23 UBXN4 HADHA SMAP1 MAPRE1 LUC7L3 SEC23IP NBAS PDCD6IP ZC3HC1 MSH2 PSMA3 IMMT UPF1 DTYMK VPS35 PARN EIF2S1 UPRT PTPN1 CDC45 METTL13 DDA1 VPS36 RBM27 CDK7 EDC4 DHX33 EIF2B3 ATAD5 CDK9 TOP2B USP5 USP15 CCT4 HDAC8 RNASEH2B PFKFB2 ZNF281 ARMC1 NUP43 RPS19BP1 SCLY TAF5L FBXO22 SNX27 NASP ZRANB3 VPS45 NEDD1 PPID PRMT9 NUBP1 PPAT MED30 ZNHIT3 NOM1 DNAAF5 IPO7 EHD3 ADK CPSF4 SEC61B NUCB2 TXNL1 LYN TMEM214 PYGL SFSWAP RRP9 GBF1 NOL8 PPP6C NUFIP1 BRD9 TXNDC17 RPL27A AP1G1 TAF1A PARP1 VIM BPNT1 PPP6R2 NPEPL1 NVL EXOC1 COPB2 HSP90B1 SEC13 SPOUT1 MVK HSPA4L TOPBP1 MACROH2A1 SCFD1 PRKACB TMCO1 KIFC1 RNF126 BRPF1 SUZ12 ZMAT2 NUS1 ANAPC2 USP47 LANCL1 EFTUD2 AFF4 STRIP2 RABGGTB PHB1 AP2S1 FADD ATG3 PPP4R2 WDR36 MCM5 MCM6 IMPDH2 SLC27A4 SNRPF RPUSD2 TIPIN DDX51 ZRANB2 MVD PHF5A LONP1 ACTR6 MAT1A MGMT RFC4 PTPN2 PUM1 EIF2B2 FANCI PPWD1 PAICS FH CAPZB ASNS COMT TYMS EXOC2 SHMT1 REL UTP6 HGS NQO1 TBL3 SNU13 RPL14 SMNDC1 RBM45 CACTIN GTF2E2 IWS1 ARFIP1 RAE1 NUP133 ATL2 KIF20A GNB1 NELFCD MYH10 TCF20 EXOSC10 WDR76 SEC23A SREK1 CISD2 BCAS3 C1QBP PLEKHF2 SCCPDH CANX SRP68 INTS9 POLR2B LYPLAL1 HIRA RFTN1 KDM2A PPP4R1 DCAF13 SACM1L RDX PGM1 THYN1 UBE2K CAPZA1 TRRAP ESCO2 DDI2 COPS5 TIA1 MNAT1 ECD CHD9 MED1 ARID4A HSPA9 TXNDC5 PDS5A WDR70 SSR1 AKTIP EIF4G3 SF3A3 GTF3C3 IPO11 ACO1 RPL37A UBXN7 ARID1B TK1 EXOSC1 SPTLC2 CCDC12 EIF3H GCN1 NUBP2 NMRAL1 FKBP15 STX7 CLP1 DCAF1 HDAC3 NOL7 HSPA4 CTNNBL1 LUC7L2 FBXO7 ARPC1A PDIA4 DCPS PRPF19 NOP16 CHEK1 ASAP1 DNM1L RPS10 VCPIP1 CSNK2A1 GALE INTS10 PHF10 SRI SNRPB2 RPL8 YWHAZ TUBGCP3 ACAT2 EIF5A THAP11 UTP15 UBN2 SDAD1 AP2A2 METTL16 PMS2 SEC16A NUF2 RAD21 TFIP11 USP16 NIBAN1 LPCAT3 WDR12 RNH1 CCNK OLA1 RBM19 IQGAP1 SF3B5 GEMIN4 NCAPH2 AARS1 TPR GOLM2 RPA1 NELFA DNAJC13 NIPBL TALDO1 SMARCD2 PRPF38B PPP4R3A STRAP DDX1 DGCR8 TPRKB DDX31 RALGAPB CLASP2 BUD23 GPD1L HSPE1 PIAS2 GEMIN5 HCFC2 MED27 ECPAS LDHB ACTL6A ZC3H7A FABP5 RUVBL1 HMBS MTMR14 DNAJC7 PEBP1 CLIC2 RNF2 DAZAP1 TRAP1 GATAD2B PLRG1 AKR1A1 RRN3 SGO1 BRF1 HMGB3 FDFT1 HADH ARPC3 GRB2 SAP130 PLCG2 SURF2 SACS THAP12 OGFOD1 PPA1 UBE2O GPN1 CIAPIN1 EED NOL6 IK APLP2 PDIA3 PSMG3 GMFB PGM3 STAU1 THOC1 TRMT10A GDI2 KRR1 EIF4ENIF1 LAS1L COPS4 ECT2 RPL4 DNAJC11 WDR75 MYEF2 DIMT1 EVL UFD1 DHX40 USO1 RPL21 CYB5R3 EIF3F UFL1 KLC4 HMOX1 SMARCAL1 CAND2 RBM12 DDX6 ERP44 GFUS ZW10 PUS1 ERCC6L BYSL HSPD1 NOP14 SSU72 FHIP2A GTF2E1 RPL12 ABCF2 SNX12 SRSF3 PRKAA1 PSMD14 DHX38 RAVER2 RSRC1 ABCD3 LSM4 H1-10 RRP15 RSBN1L NONO SART3 MMS19 CACYBP SPART NUP153 PDCD4 LARP7 MPHOSPH8 ATP13A1 AEBP2 SIN3A LARP4 EIF3I HSP90AB1 MAK16 ACAP2 ERCC5 TMPO PSMB1 USP14 L3MBTL2 LYAR UTP23 RBM14 SNX6 ORC1 PUS7 TTLL12 SLTM ORC4 RTF1 SRSF11 NIP7 HTATSF1 SMS SRSF6 GNL2 KIF15 COG4 AURKA SUDS3 THRAP3 CRLF3 MEMO1 AGL PPP2R5D MYO9B PLEKHA2 FUBP1 CRKL THUMPD1 AP2B1 N4BP1 ABCC4 RSRC2 MYCBP2 BRD7 IAH1 RASA2 USP25 VTI1B DDX42 GRSF1 PUM3 EIF5 ATP6V1A RERE BMS1 IMP3 ABCE1 YEATS2 CCDC47 TAF5 TRAPPC8 PDCD2 LYPLA2 UAP1 TXN SCAF4 ELF1 AIMP2 PPP1R7 DNAJC8 SF3A1 HELLS NDC1 CSE1L PSMC2 OGA CENPC CHEK2 DYNC1LI1 PIN4 MAPRE2 PSMD7 GABPB2 LANCL2 BEND3 URB2 ARCN1 DUS1L QRICH1 SMARCAD1 GTF2B YAF2 EIF2A TASOR2 RCL1 LSM3 DDX49 ECI2 BTAF1 TPM1 HNRNPH3 IGF2BP3 LTA4H COG3 DTL SMC3 PDCD10 TOMM34 HDGF RPS2 RSL1D1 POLE3 BCCIP WDR33 PGAM1 MDH1 HSPA5 MTHFD1 TCERG1 CIZ1 PTPA USP10 MED14 DFFA SURF4 DPY30 KDM5A RANBP3 RPS3 NAT10 EXOSC3 PLS3 NAA15 CCDC6 GIT2 MAFK ELAVL1 INO80 CHD4 RAD51 KARS1 SMARCD1 RANGAP1 HS2ST1 MYBBP1A CUL4B ARPC1B BIRC5 NSDHL CDCA7L POLR1C UCHL5 CCDC86 REXO2 GTPBP4 BUD31 ACSL3 GALK1 PSMF1 DDB2 WDR82 RBM6 TOP3B LRPAP1 USP4 EIF6 SCAPER EZH2 CLNS1A PMPCA DNAJA2 RPN1 DIDO1 RNF20 PRMT3 SOAT1 OSBPL10 UBE4B PRDX1 RPP40 KNTC1 BRIX1 RPL13 TRABD PRPF6 EPC2 LEO1 ARFGEF2 KMT2A MORF4L1 RBM22 CHAF1A WDR91 ZC3H13 DNAJC9 PPIG FYTTD1 QDPR MSH6 BCAT1 ARGLU1 SEC24D ESD CHAF1B FXR1 RBM15 BZW2 MCRS1 MTM1 SSRP1 PPM1G ILK WDR3 BRAT1 CAP1 ARPC5 UHRF2 EIF4A2 RPL22 NEK9 UBE2H SLC4A1AP C9orf78 PPP6R3 ANXA6 MLLT10 SLK ARNT SMC6 TAF4 ADH5 POLR3A PHF3 LEMD3 BAZ1B MCM3 PDPK1 POLR3E MED16 NCAPG2 DEK DHRS7 PPP1R8 DUS3L INTS11 NAP1L1 BRD4 AP3D1 IREB2 CMSS1 HNRNPLL PRPF39 HP1BP3 KHSRP DDX55 PIK3R4 EIF4E SLC16A1 ATP13A2 NUP58 CDC73 TUBGCP4 RRP12 CPSF2 ADSS1 CNOT1 ANAPC1 PDIA6 ARHGAP1 MED8 RBBP5 RRM1 IARS1 POP1 EYA3 GLRX3 ARPC2 ANAPC4 DDX20 BKGD MAP2K2 CAPRIN1 PBK CLTA COPE LIG3 TACC3 RAB5C ABCF3 LARP4B MDH2 ITPR2 EIF2S2 GMPPB SMARCE1 RAP1GDS1 RPS13 LSS FSAF1 PAPSS1 MPP1 YWHAQ GLE1 CDK12 BAZ1A POP5 PCID2 RPAP3 DDX5 ENO1 CENPN TTI1 KPNA1 NHEJ1 KIDINS220 ORC2 VRK1 GNE NOL11 MAP2K3 ITPR3 COMMD3 FBXO3 UBFD1 PUS3 QTRT2 TARDBP RPL10A PHIP POLB PSMC1 RPS6KA3 COG2 SRM NELFB PAFAH1B2 TRMT61A KYAT3 NKRF HMGCR BRMS1L KPNB1 MYG1 TERF2IP ATXN2 ACTN2 ZPR1 NTMT1 ATR PTBP1 RLF LSG1 HDLBP SRPK1 PDCD11 EIF2B1 NCAPD3 NSFL1C DSCC1 DCUN1D5 VAC14 INTS8 RNF123 DNAJA4 NT5C2 MPG CKAP5 SARNP TOP1 HNRNPM EP300 SMU1 TUBB4B ZCCHC8 FAF1 CPNE3 ACAA1 MTREX EPB41L2 BID UTP11 GOLGA3 CCT2 HNRNPA0 TBCD ALG2 HNRNPU PCF11 CASP6 SPAG9 POLR2H ACP1 BLM ADRM1 GPSM1 RPS16 UCHL3 PPP1R12A ASCC2 TRAPPC9 CDC20 PSMB2 KDM4A TBCE PDS5B PWP1 GTF3C1 ARID2 LBR RBPJ ZNF512 ERCC4 RPL15 ADSL PSMD10 HMGCS1 CIAO1 CDC5L SNX1 XPOT CLTCL1 SRP72 SF3B3 ELP3 PPP1CB PTP4A2 DIAPH1 ADPRS ZBTB2 IDH1 UBOX5 STT3A TM9SF4 LRRC59 NUP35 YLPM1 POLA1 ATRX EZR PRDX4 ARFGAP2 EXOSC8 ACTR1A CLPTM1L DCTN4 MAN2A1 RPS21 VIRMA DLGAP5 XYLB RBM5 HYOU1 GPATCH11 TNPO3 PSMA5 GAR1 UTP20 CHORDC1 FASN LLPH CSDE1 CDC40 DERL1 POLR1B GMPS PRDX3 DDX46 PTGES3 DHCR7 PNN CRNKL1 HSD17B7 CASP2 FKBP4 SPEN VPS39 PRPF38A SNW1 ANKRD40 YTHDC1 GTF2F2 CLTC RWDD1 CLIP1 ACOT8 WDR18 DSTN TRMT2A ADNP KDM3B KIF5C NCOA7 CCT5 CMPK1 SUV39H2 RFC3 INO80C NAF1 ARHGDIA DECR2 MTDH CTR9 ANXA11 TPI1 USP1 NSUN5 OTULINL PMM2 STAU2 GSK3B NUP107 BABAM2 PRCC TLN2 PTPN6 SSB CCNA2 CHML EIF3D UBE3C COPB1 PPP4R3B SHCBP1 TRIP11 BRD2 DARS1 PRKCA EXOSC2 SNX3 CCDC137 PSMD2 PSMD3 PNO1 NHLRC2 INTS13 GTPBP1 CENPH GART INTS12 PES1 RTCB TPX2 HSPA8 LDHA PAFAH1B1 DCPH1 CNOT2 RPF1 AGPS WARS1 CNBP POLR2E CASP3 PCM1 RPL35A RACGAP1 HACD3 DCK COPS7A MLH1 GABPA TAF7 PSMD6 RBM12B ZFTRAF1 CAND1 ZNF593 PTRH2 SAR1B RNGTT NGLY1 NUP54 TMED10 BRCA1 RAB21 DMAP1 TUBGCP2 DLD SRPRA FUT8 CSRP1 LUC7L RBBP7 NHP2 PSAT1 SMC2 USP13 DDX47 RAB7A CHTOP CEBPZ CPSF3 ZNF516 BUB3 GCLC FAM91A1 CHMP4B SNIP1 SUGP1 DNAJC17 MLF2 EIF3E CENPI CBX3 ANLN SKIC3 PTPN11 NKTR DBNL PACSIN2 NUP37 RBM25 SUPT6H TRIP12 YRDC COPS7B NDC80 CLK4 USP7 ASH2L MED12 ITSN2 RAB8B UBR1 NUP188 EXOC4 NOL10 MAP2K1 RECQL PSMD12 ARFGAP3 TTC14 SRBD1 POLR3B EDC3 RPS7 BUD13 NAE1 SPTLC1 SRRM1 MEF2D RPRD2 NUP205 FAM32A SQLE GEMIN8 KIF2C COG5 LRWD1 EIF5A2 NOB1 PSMD5 SEC61A1 AQR XRN2 RIPK1 PPP2R5C AHCY TOR1AIP1 SPTBN1 OSBPL9 TBCC IPO9 PSMA6 TM9SF2 CSTF1 FCF1 AAAS WDR1 PRPF8 INTS6 DNPEP DDX24 LASP1 SMARCC1 SAMM50 ANAPC10 ZNF276 WASHC5 DBR1 EIF3M NOP56 MOCS3 WAPL CZIB RPS14 ILKAP RBM34 NUDCD3 WDR48 VRK3 SLC1A4 TRMT6 NCAPG KHDRBS1 NCOA2 SETD7 NMD3 DNM1 NPLOC4 LEMD2 SEC24A MCM3AP TTC27 UTP18

Column: embj0033-0648-sd10.xlsx-Table_S3-Chicken_Gene_name
Genes (104): KIF2C PPP4R3B KIFC1 NIPBL GPI EIF4E KARS1 NQO1 WDR1 KIF11 AK1 PLK1 LYAR CHML LYN NHERF1 BRWD1 MYH10 KPNA2 LDHA AURKA MTMR1 PBK PYGL SHMT1 NUCB2 KIF23 DLGAP5 DNM1 LASP1 CKAP5 STAG2 TMA16 TXN SPTBN1 HSP90AB1 EZR NKRF ORC1 SCCPDH CDC20 PAICS SNX12 HNRNPK CLIC2 UBE2K THYN1 VIM LDHB ATRX AP1G1 PSMD10 OGFOD1 ADSS1 NIBAN1 CCNB2 DTL CHEK1 NAE1 PGAM1 DIAPH1 NARS1 RRM1 PRC1 PLS3 PDS5A TPX2 TFRC PAPSS1 ZNF593 KIF20A TERF2IP FUBP1 CUL4B FN1 PFKL RPP38 ESCO2 TK1 HMGB3 MVD IGF2BP3 LMNA SCIN PPAT HPRT1 ILK IMMT WRN NDC80 PHF6 CASP8 NFKB1 PPID PLCG2 RABGGTB GMPS MPP1 CYRIB HDAC8 EIF5A ABCE1 KHSRP MTM1

Column: embj0033-0648-sd12.xlsx-Sheet1-Interactor_B
Genes (201): MTA1 CDC16 LMNB1 PCNA PSMD8 PPP4R3A PPP4R2 BLNK POP5 ANAPC5 PSMD10 SMC3 PDS5A CDC20 PSMB9 ORC5 MTA2 PSMB2 MBD3 PSMB5 ACD KIF18B PSMD2 PSMB10 ORC3 ANAPC4 WRN ESCO1 GEMIN7 PSMA6 LYN GATAD2B CHEK1 TMPO NUP210 BRCA1 ORC2 KHSRP RIPK1 PSMD5 PSMB4 GEMIN6 SYK SETD6 NUF2 CDC27 WAPL STRAP IKBKG MCM2 ANAPC11 UBE2I PDS5B EHMT1 PSMA3 FADD WIZ REL MCM5 PSMD4 CHD3 MTA3 HNRNPH1 TERF2IP PSME3 PSME2 CKAP5 RANGAP1 PPP4C PRKCA PSMB6 FZR1 RPP40 TERF1 GATAD2A PSME1 SPC25 ORC1 CDT1 CHD4 RHOA ROCK1 BRWD1 LBR MBD2 ANAPC10 SNW1 BANF1 SPTAN1 SMN1 RELA DLGAP5 PSMA5 PSMF1 STAG2 CCNB2 MAU2 ANAPC13 STAG1 POT1 SMAD3 CDC23 BTK PSMC3 CDC6 CHUK NDC80 NIPBL TPX2 PSMA1 NUP214 VIM ORC4 PSMB1 GRB2 PSMC5 PSMD7 SPC24 MCM4 PSMC1 CDC7 DTL CUL4B NUP62 HMGA1 AURKA PLK1 PTBP1 PSMB7 CCNB1 RBBP7 PSMA7 DDX20 CCNA1 KHDRBS1 PPP4R3B KIF23 CASP8 GEMIN4 PSMA4 CUL4A PRKCB MCM7 POP7 ORC6 HDAC1 ESCO2 ATRX PSMA2 MCM3 RBBP4 PSMD3 PSMB8 PSMD6 ANAPC7 PSMD1 NFKB1 SMC1A NUP153 PSMD12 PSMD9 PSMD13 RPP25 TERF2 ANAPC1 PSMD14 FUBP1 RACGAP1 ANAPC2 PLCG2 IRF4 PRC1 PSMB3 PSMC6 RBX1 SMARCA4 RPP38 HDAC2 GEMIN5 MCM10 MCM8 DBF4 DDB1 G3BP1 PUF60 IKBKB SPTBN1 POP1 CLSPN PSMC2 PSMC4 CDC26 POP4 PSMD11 MAPRE1 TINF2 CDK1 RPP14 CDC45 PPP4R1 MCM6
